Source: Rummagene, which extracts columns of genes from supplementary tables. Genes are given as human symbols even where the study used another organism, and not in the table's order.

Genes (21): NOTCH1, KRT10, CDC25A, SREBF1, IGFBP3, IL23A, FASN, ACLY, GAPDH, ACSS2, FLG, S100A8, S100A9, PDCD4, IVL, NOTCH2, KRT1, IL22, CXCL1, NOTCH3, CCL20
Column: main.nxml--Genes
Caption: Mix (number M3003, New England Biolabs, Ipswich, MA) and gene-specific primers pairs listed in **Table 2**  List of Primers for RT-qPCRCDC25AIGFBP3PDCD4GAPDHIVLK1K10FLGLORNOTCH1NOTCH2NOTCH3ACLYACSS2FASNPri-miR-21Pre-miR-21SREBF1IL23AIL22CCL20CXCL1S100A8S100A9

Paper: PMC10034514
